Paper: PMC6684555
Source: Rummagene, which extracts columns of genes from supplementary tables. Genes are given as human symbols even where the study used another organism, and not in the table's order.

Column: 12105_2018_961_MOESM1_ESM.xlsx-Table_S1-Table_S1_Cancer-related_genes_in_the_Human_Comprehensive_Cancer_Panel_NGHS-501X
Caption: Supplementary material 1 (XLSX 11 KB)
Genes (20): AR, BRCA2, APC, BRIP1, BTK, ATM, ALK, ABL1, ATRX, ASXL1, ARID1A, BCOR, ARID2, AMER1, BCL6, BRAF, BAP1, AKT1, BRCA1, AKT2

Column: 12105_2018_961_MOESM1_ESM.xlsx-Table_S1-Unnamed_1
Caption: Supplementary material 1 (XLSX 11 KB)
Genes (20): CDH1, CYLD, CD79A, CDC73, CD79B, CRLF2, CBLB, CBL, BUB1B, CHEK2, DAXX, CDKN2A, CREBBP, CSF1R, CDK4, CIC, CARD11, DDB2, CTNNB1, CDK12

Column: 12105_2018_961_MOESM1_ESM.xlsx-Table_S1-Unnamed_2
Caption: Supplementary material 1 (XLSX 11 KB)
Genes (20): ECT2L, DICER1, EGFR, DNMT3A, FBXO11, EPCAM, FANCA, TENT5C, FANCD2, FBXW7, FANCE, ERCC5, ESR1, DDR2, FAS, ERBB2, EZH2, ERBB4, EP300, ERBB3

Column: 12105_2018_961_MOESM1_ESM.xlsx-Table_S1-Unnamed_3
Caption: Supplementary material 1 (XLSX 11 KB)
Genes (20): GNAS, GPC3, H3-3A, H3C2, FGFR3, FUBP1, FLT3, GATA3, HNF1A, HSPH1, HRAS, GNAQ, IDH1, FH, GATA2, FGFR2, GRIN2A, GATA1, GNA11, FLCN

Column: 12105_2018_961_MOESM1_ESM.xlsx-Table_S1-Unnamed_4
Caption: Supplementary material 1 (XLSX 11 KB)
Genes (20): MAP4K3, MAP2K4, JAK2, KDR, MDM2, IKZF1, IL6ST, MAP2K1, KIT, MAP2K2, KMT2D, IDH2, IL7R, KDM6A, MED12, JAK1, KRAS, MAP3K1, JAK3, KLF6

Column: 12105_2018_961_MOESM1_ESM.xlsx-Table_S1-Unnamed_5
Caption: Supplementary material 1 (XLSX 11 KB)
Genes (20): PBRM1, NF1, MEN1, MUTYH, PALB2, MTOR, NPM1, MET, NF2, MSH2, PAX5, NFE2L2, MSH6, NFKBIA, NOTCH2, MYD88, MLH1, NRAS, NOTCH1, MYC

Column: 12105_2018_961_MOESM1_ESM.xlsx-Table_S1-Unnamed_6
Caption: Supplementary material 1 (XLSX 11 KB)
Genes (20): RAC1, PMS2, PHF6, SDHB, PPP2R1A, SMAD4, RET, SETD2, ROS1, PTEN, SLC7A8, PRKAR1A, RB1, PIK3CA, PDGFRA, PTCH1, SF3B1, PTPN11, PIK3R1, PRDM1

Column: 12105_2018_961_MOESM1_ESM.xlsx-Table_S1-Unnamed_7
Caption: Supplementary material 1 (XLSX 11 KB)
Genes (20): WT1, XPC, VHL, TP53, ZRSR2, U2AF1, TNFRSF14, TSC1, TSHR, TERT, SRC, SPOP, SMARCB1, STK11, SUFU, TNFAIP3, SMO, TSC2, SMARCA4, ZNF2
